Paper: PMC10800577
Gene lists read by software from the paper's tables and supplementary files (Rummagene). Names were converted to human gene symbols, whatever the organism studied; row order is not kept.

Column: Table1.XLSX-Hub_Gene_Functions-Hub_Genes
Genes (29): ADAMTSL1, ADGRL3, ASTN2, CACNA2D3, CDH13, CNTN5, CNTNAP5, CSMD1, CTNNA2, DSCAM, FHIT, GPC6, KCNIP4, KCNMA1, LRP1B, LSAMP, MACROD2, MAGI2, NRXN3, NTM, PCDH15, PLCB1, PTPRD, PTPRT, RBFOX1, ROBO2, TENM3, THSD7B, WWOX
